Paper: PMC10873154 (part 1 of 4)
Gene lists read by software from the paper's tables and supplementary files (Rummagene). Names were converted to human gene symbols, whatever the organism studied; row order is not kept.

Column: mmc2.xlsx-Brain-TC
Genes (986): AARS1, ABCA3, ABCF2, ABLIM1, ACAA2, ACACA, ACBD5, ACSL6, ACTB, ACTG1, ACTN1, ACTR3, ADAM22, ADAM9, ADARB2, ADCY5, ADD1, ADGRB3, ADGRE5, ADGRL1, ADH5, ADM, AGTRAP, AHCY, AK2, AKAP11, AKAP6, AKT3, ALCAM, ALDH2, ALDH5A1, ALDOC, ALOX5AP, AMER2, ANAPC11, ANGPT2, ANGPTL4, ANKRD12, ANXA2, ANXA5, AP1S2, AP2B1, AP2S1, APC, APH1A, APOBEC3C, ARAP3, ARF1, ARF4, ARF5, ARFGEF3, ARHGAP12, ARHGAP32, ARHGAP5, ARL4C, ARPC1A, ARPC2, ARPC3, ARPC4, ARPC5, ARPP21, ARRDC3, ASB1, ASB13, ASH1L, ATAD1, ATF5, ATP1B3, ATP5F1E, ATP5MC3, ATP5MF, ATP5PB, ATP6V0B, ATP6V0E1, ATP6V1F, ATP6V1G2, ATP8A1, ATP9A, ATRAID, AUP1, B2M, BAX, BAZ2B, BCAP31, BCAT1, BCL2L2, BCL7B, BCR, BEX4, BGN, BIRC5, BLTP1, BMP1, BMPR2, BOD1L1, BRD10, BRI3, BRINP1, BRK1, BRWD1, BTRC, BUD31, BZW1, C11orf58, C14orf132, C19orf53, C1QBP, C1RL, C5orf15, CA3, CADM2, CALD1, CALN1, CALR, CALU, CAMK1D, CAMK2G, CAMSAP2, CANT1, CAP1, CAPG, CAPNS1, CAPZA1, CAPZA2, CASKIN1, CASKIN2, CASP3, CAST, CAVIN1, CBX3, CBX6, CBX7, CCDC88A, CCNB1, CCNY, CCSER2, CCT6A, CCT8, CD151, CD164, CD248, CD276, CD63, CDC42, CDC42BPB, CDC50A, CDH20, CDHR1, CDKN2C, CDS2, CEBPD, CELF2, CEP350, CEP68, CFH, CFL1, CHCHD2, CHD2, CHD3, CHD6, CHGB, CHI3L1, CHI3L2, CHPF, CHPF2, CHST2, CILK1, CKAP4, CLASP2, CLCN6, CLEC16A, CLIC1, CLIC4, CLPP, CLPTM1L, CMTM3, CMTM4, CMTM6, CNN3, COL1A1, COL1A2, COL3A1, COL4A1, COL4A2, COL5A1, COL5A2, COL6A1, COL6A2, COL6A3, COLGALT1, COMMD7, COPB1, COPS6, COPS8, COPZ1, COX6A1, COX6B1, COX7A2, COX7B, COXFA4, COXFA4L2, CPQ, CPSF4, CPVL, CRTAC1, CRY2, CSMD3, CSTB, CTIF, CTNNB1, CTSA, CTSB, CTSL, CTTNBP2, CUX2, CXCL8, CYB5R1, CYTH1, DAD1, DAP, DAP3, DBNL, DCN, DCTD, DDOST, DDX39A, DDX42, DEGS1, DENND11, DENND5B, DGCR2, DGKI, DHTKD1, DIP2C, DLG2, DLGAP1, DNAAF9, DNAJB6, DNAJB9, DNM3, DOCK3, DOK6, DOP1A, DPP8, DPY19L1, DPYD, DSCAML1, DST, DSTYK, DTYMK, DUSP26, DUSP6, DYNC1H1, DYNLL2, DYNLT1, DZIP3, EFEMP2, EFR3B, EHD2, EHD4, EI24, EIF3A, EIF3I, EIF4A3, EIF4H, EIF5A, EIF6, ELK3, EMC7, EMILIN1, EMP3, ENG, ENO1, ERGIC1, ERGIC3, ERH, ERRFI1, ESAM, ETF1, EVI5L, EXOC6B, EXT2, EZH1, F13A1, FABP5, FABP7, FAIM2, FAM110B, FAM13C, FAM168A, FAM168B, FAM171A1, FAM199X, FAM20C, FAM32A, FAM3C, FASN, FBLN1, FBXW4, FCER1G, FCGR2A, FCHSD2, FIBP, FKBP10, FKBP1A, FKBP9, FLOT1, FLOT2, FLRT1, FN1, FNDC3B, FOXO4, FRY, FRZB, FSTL1, FTL, FUCA2, FUT9, FZD1, G6PC3, GABBR1, GABRB3, GABRG1, GADD45A, GAL3ST4, GALNT13, GALNT2, GANAB, GAPDH, GATAD1, GBE1, GBF1, GET3, GIGYF2, GLB1, GLIPR1, GLRX, GLUD1, GNAL, GNAO1, GNAZ, GNB2, GNG5, GNL1, GNPDA1, GNS, GOLGA4, GOLGB1, GPC1, GPR158, GRAMD1B, GRIA2, GRID1, GRIK4, GRIPAP1, GRK3, GRN, GSDMD, GSTK1, GSTO1, GTF3A, GTPBP1, GUSB, GYS1, H2AZ1, H3-3A, HDAC11, HDAC4, HDAC5, HECTD1, HECTD4, HELZ, HERC1, HERC2, HEXB, HILPDA, HINT1, HINT3, HIP1R, HIPK2, HLA-A, HLF, HM13, HMGA1, HMGN2, HMOX1, HNRNPH3, HNRNPL, HNRNPUL2, HOPX, HPSE2, HRH1, HSPA5, HSPE1, HTATSF1, HTT, HUWE1, HYAL2, HYCC1, IDH1, IDI1, IFITM2, IFITM3, IFNGR2, IFRD1, IFT22, IGFBP2, IGFBP3, IGFBP4, IGFBP5, IGFBP7, IGIP, IL1RAP, IRAG1, ITGA1, ITGA3, ITGA5, ITGB1, ITPK1, ITSN1, JAG1, JCAD, JMJD1C, JPH3, JPH4, KAT6B, KCNB1, KCNIP3, KCNJ10, KCNJ11, KCNJ9, KDELR1, KDELR2, KDM3B, KIAA0040, KIAA0232, KIAA1671, KIDINS220, KIF13A, KIF1A, KIF1B, KIF21B, KIF3A, KIF5B, KIFBP, KLF13, KLHDC8A, KLHL32, KLHL4, KMT2A, KPNA2, LAMC1, LAMTOR5, LAPTM4A, LDHA, LGALS1, LGALS3, LIMCH1, LIMS1, LMAN2, LOX, LOXL2, LPIN1, LRIG1, LRP1B, LRRC4, LRRC59, LRRC8A, LSAMP, LSM4, LTAP1, LUM, LYPLA1, MAD2L2, MADD, MAGT1, MANBAL, MANF, MAP1A, MAPK10, MAPK8, MAPT, MARCHF8, MARF1, MBOAT2, MCAM, MCM2, MCM6, MCUB, MDH2, MDK, MDM2, MDN1, MEA1, MED13L, MEST, MFSD6, MGAT1, MGAT4B, MGAT4C, MIB1, MICAL3, MLLT6, MMP14, MMP2, MN1, MORF4L1, MPRIP, MRPL37, MRPS17, MRPS7, MSN, MSR1, MTA3, MTCH2, MTSS2, MTURN, MXI1, MXRA7, MXRA8, MYCBP2, MYD88, MYDGF, MYH14, MYL12A, MYL12B, MYL6, MYO18A, MYO5A, MYO9A, MYORG, NALCN, NALF1, NAMPT, NAP1L3, NBR1, NCAM1, NCAM2, NCOA1, NCOA2, NCSTN, NDRG2, NDRG3, NDUFB7, NDUFS5, NECTIN2, NEK6, NET1, NEU1, NF1, NIPBL, NIPSNAP2, NKD1, NME1, NNMT, NOLC1, NOP10, NPC2, NR1D2, NRAS, NRBP1, NRP1, NRXN1, NRXN2, NT5DC2, NTNG2, NUCB1, NUMA1, NUP107, OAZ1, OCIAD2, OGA, OMG, OPHN1, OSMR, OST4, OSTC, P4HB, PAFAH1B1, PAIP2B, PALLD, PATZ1, PC, PCDH15, PCDH7, PCNA, PCNP, PCOLCE, PDCD4, PDGFA, PDIA3, PDIA4, PDIA6, PDLIM1, PDLIM4, PDLIM7, PDPN, PDZD4, PDZD8, PEAK1, PECAM1, PELP1, PER3, PFDN5, PFKM, PFN1, PGAM1, PGAP6, PGK1, PGM1, PHACTR3, PHB1, PHC2, PHF3, PHLPP1, PHPT1, PHYHIPL, PIGT, PIP4K2B, PLA2G2A, PLAU, PLCB1, PLIN2, PLOD1, PLOD2, PLOD3, PLP2, PLS3, PLSCR1, PLVAP, POGLUT3, POLE3, POLR2G, POLR2L, POM121C, POMP, POR, POU2F1, POU6F1, PPARA, PPDPF, PPIA, PPIB, PPIL1, PPM1L, PPP1CA, PPP1CB, PPP1R12B, PPP4C, PPT1, PRDX4, PRKCA, PRLHR, PRMT1, PSMA5, PSMA7, PSMB1, PSMB2, PSMB3, PSMB4, PSMB8, PSMC2, PSMC4, PSMD14, PSMD2, PSMD8, PSME2, PSME3, PSPH, PSRC1, PTDSS1, PTGFRN, PTMA, PTPN11, PTPN12, PTPN9, PTPRT, PURA, PWWP3A, PYGL, RAB11FIP4, RAB1A, RAB30, RAB34, RAB5B, RABAC1, RABEP1, RABGAP1, RABGAP1L, RAC1, RAN, RAP1B, RAP2A, RAPGEF2, RASGRF1, RASL10A, RBM17, RBSN, RCAN1, RDH10, REPS2, RER1, RFC2, RGS2, RHEB, RHOA, RHOC, RHOJ, RICTOR, RNF114, RNF150, RNF181, ROMO1, RPA2, RPL18A, RPL21, RPL27, RPL39, RPL41, RPL9, RPN1, RPN2, RPS10, RPS15, RPS18, RPS2, RPS26, RPS3A, RPS5, RPS7, RPSA, RRM2, RSF1, RUFY3, RUSC2, S100A10, S100A11, S100A16, S100A6, S100A9, SAE1, SAMD8, SAT1, SATB1, SBF1, SCAMP5, SCD, SCG3, SDCBP, SDF4, SDHB, SEC13, SEC61A1, SEC61G, SECISBP2L, SELENOF, SELENOH, SELENON, SELENOT, SEPTIN3, SEPTIN9, SERF2, SERPINE1, SERPINH1, SF3A3, SH3BGRL3, SH3GL2, SHANK2, SHC1, SHISA5, SIK3, SLC12A6, SLC16A3, SLC20A1, SLC23A2, SLC25A39, SLC29A1, SLC35A4, SLC35B2, SLC39A1, SLC6A1, SLC7A14, SLC9A6, SLCO1A2, SLITRK5, SMAD9, SMC3, SMG1, SMIM3, SMO, SMS, SNAP91, SNRPB, SNRPC, SNRPD2, SNRPG, SNX17, SNX3, SOCS2, SOCS7, SOD2, SOS2, SPAG9, SPATS2L, SPCS1, SPHKAP, SPIRE1, SPP1, SPRY1, SPRY2, SPTAN1, SPTBN1, SPTBN2, SREBF2, SRGAP3, SRGN, SRP9, SRPRA, SRPRB, SRSF7, SRSF9, SSBP1, SSR2, SSR3, STARD3NL, STEAP3, STK17A, STMP1, STOML2, STT3A, SUMF2, SUMO2, SUMO3, SURF4, SYNE1, SZRD1, TAGLN, TAGLN2, TAOK2, TAPT1, TASOR2, TBCA, TCEA1, TCEAL2, TCEAL3, TCTA, TCTN1, TEF, TEX261, TFG, TFRC, TGFBI, TGIF1, THRA, TIMM8B, TIMP1, TJP2, TM9SF3, TMA7, TMBIM1, TMCC2, TMCO1, TMED10, TMED2, TMED3, TMED4, TMED8, TMED9, TMEM106C, TMEM147, TMEM14C, TMEM158, TMEM165, TMEM170B, TMEM176B, TMEM205, TMEM230, TMEM248, TMEM258, TMEM43, TMEM50A, TMEM50B, TMEM9, TMOD2, TMSB10, TMSB4X, TMT1B, TNFRSF12A, TNFRSF1A, TNIP1, TNK2, TNKS2, TNR, TNRC6B, TNRC6C, TOM1L2, TPD52L2, TPGS2, TPI1, TPM3, TPM4, TPST1, TPT1, TRA2B, TRAK1, TRAM1, TRAPPC1, TRAPPC3, TRIM8, TRIP6, TSC1, TSHZ1, TSPOAP1, TTC3, TTYH3, TUB, TUBA1A, TUBA1B, TUBA1C, TUBB, TUBB6, TWF1, TXN, TXNDC12, TXNDC15, UBE2A, UBE2D2, UBE2D3, UBE2E3, UBE2N, UBE2S, UBE2Z, UBL5, UBR3, UBXN7, UGCG, UNC79, UNC80, UPP1, UQCR11, UQCRFS1, UQCRQ, UROD, USP20, USP34, USP46, USP47, USP54, VAMP5, VAMP8, VASP, VEGFA, VIM, VMP1, VOPP1, VPS13D, WAC, WDFY3, WDR1, WDR83OS, WEE1, WTAP, XRN2, YBX1, YBX3, YLPM1, YWHAQ, ZBTB18, ZBTB4, ZBTB47, ZC3H13, ZC3H7B, ZCCHC14, ZCCHC24, ZDHHC22, ZFAND6, ZMIZ1, ZMYND11, ZNF207, ZNF25, ZNF275, ZNF292, ZNF436, ZNF609, ZNF638, ZYX

Column: mmc2.xlsx-Brain-GAiN
Genes (985): AARS1, ABCC3, ABCC8, ABCF2, ABI1, ABI2, ABLIM1, ACAA2, ACACA, ACBD5, ACTB, ACTG1, ACTR3, ADAM22, ADARB2, ADCY5, ADGRB3, ADGRL3, ADH5, ADM, ADRM1, AGTRAP, AHCY, AJAP1, AK2, AKAP11, AKAP6, AKAP9, AKR1A1, AKR1B1, ALDH2, ALDH5A1, ALDH6A1, ALOX5AP, AMER2, ANAPC11, ANK3, ANKRD12, ANKRD28, ANXA2, AP1S1, AP2B1, AP2S1, APC, APH1A, APOBEC3C, APOL4, ARF1, ARF4, ARF5, ARFGEF3, ARHGAP12, ARHGAP32, ARHGDIB, ARHGEF9, ARNT2, ARPC1A, ARPC2, ARPC3, ARPC4, ARPC5, ARPP21, ASB1, ASH1L, ATAD1, ATF5, ATM, ATOSA, ATP1B3, ATP5F1E, ATP5MC1, ATP5MC3, ATP5MF, ATP5PB, ATP5PD, ATP6AP1, ATP6AP2, ATP6V0A1, ATP6V0B, ATP6V0E1, ATP6V1F, ATP6V1G2, ATP8A1, ATP8A2, ATP9A, ATRAID, AUP1, AVIL, BAX, BAZ2B, BCAP31, BCL2L2, BCL7B, BIRC5, BIRC6, BLTP1, BMP1, BMP2, BMPR2, BOD1L1, BPTF, BRD10, BRD3, BRI3, BRINP1, BRK1, BRWD1, BSN, BTAF1, BTG1, BTRC, BUD23, BUD31, BZW1, C11orf58, C14orf132, C19orf53, C1QBP, C5orf15, CA3, CALCOCO1, CALD1, CALN1, CALR, CALU, CAMK1D, CAMSAP1, CAMSAP2, CANT1, CAP1, CAPG, CAPNS1, CAPZA1, CARHSP1, CASKIN1, CASP3, CAST, CBX3, CBX7, CCDC88A, CCNB1, CCSER2, CCT8, CD151, CD248, CD276, CD63, CDC25B, CDC42, CDC42BPB, CDC50A, CDH20, CDHR1, CDK16, CDKN2C, CDS2, CEBPD, CELF2, CEP350, CEP68, CFH, CFL1, CHD2, CHD5, CHD6, CHD7, CHD8, CHD9, CHI3L2, CHLSN, CHPF2, CHRM1, CKAP4, CLASP2, CLCN6, CLIC1, CLN8, CLPP, CLPTM1L, CLVS2, CMTM3, CMTM4, CMTM6, CNTNAP2, COL1A2, COL3A1, COL5A1, COL5A2, COL6A3, COLGALT1, COMMD7, COPB1, COPG1, COPS6, COPZ1, COX5A, COX6A1, COX6B1, COX7B, COXFA4L2, CPSF4, CPVL, CRTC1, CRY2, CSMD3, CSTB, CTIF, CTNNB1, CTSA, CTTNBP2, CUL1, CUX2, CXCL8, CXCR4, CYBA, CYBC1, CYTH1, DAD1, DAP, DAP3, DBNL, DCN, DCTD, DCTN1, DDHD2, DDOST, DDX39A, DDX42, DDX56, DDX6, DEGS1, DENND11, DENND5A, DGKI, DHTKD1, DHX15, DHX40, DIP2B, DIP2C, DLG2, DLG5, DLGAP1, DLL1, DNAAF9, DNAJB6, DNAJC8, DNM3, DOCK10, DOCK3, DOK6, DOP1A, DPP10, DPP8, DPYD, DSCAM, DSCAML1, DST, DTYMK, DYNC1H1, DYNC1LI2, DYNC2I2, DYNLL1, DYNLT1, DZIP3, EFEMP2, EFR3B, EI24, EIF3A, EIF3I, EIF3K, EIF4A3, EIF4G2, EIF5A, EIF6, EMP3, ENSA, ERBB4, ERCC1, ERGIC1, ERGIC3, ERI3, ERP29, ESYT1, ETF1, EXOC6B, EXT2, EZH1, F13A1, F5, FABP5, FADS1, FAM120B, FAM13C, FAM168A, FAM168B, FAM171A1, FAM199X, FAM32A, FAM3C, FASTKD4, FBXW11, FCER1G, FCGR2A, FCGRT, FCHSD2, FIBP, FKBP10, FKBP1A, FKBP9, FLOT1, FLOT2, FMNL2, FNDC3B, FOXO4, FRRS1L, FRY, FRZB, FSTL1, FUCA2, FUT9, G6PC3, GAB2, GABBR1, GABRB2, GABRB3, GABRD, GABRG1, GAL3ST4, GALNT13, GANAB, GBF1, GCLC, GDAP1, GET3, GIGYF2, GLB1, GLRX, GLUD1, GNAI3, GNAL, GNAO1, GNB2, GNG12, GNG5, GNPDA1, GPATCH8, GPR158, GPRC5B, GRAMD1B, GRIA2, GRIA4, GRID1, GRIN1, GRIN2B, GRIPAP1, GRK3, GRN, GSDMD, GSTK1, GTF3A, GUK1, GUSB, GYS1, H2AZ1, H3-3A, HAX1, HDAC1, HDAC4, HDAC5, HECTD1, HECTD4, HELZ, HERC1, HERC2, HEXA, HEXB, HILPDA, HINT1, HINT3, HIPK2, HM13, HMGN1, HMGN2, HMOX1, HNRNPF, HNRNPH3, HNRNPL, HOOK3, HPSE2, HSD17B10, HSP90B1, HSPA5, HSPE1, HYAL2, IFNGR2, IFRD1, IFT22, IGFBP2, IGFBP4, IGFBP7, IGIP, ILF2, INA, IP6K2, IRAG1, ISLR, ITGA5, ITSN1, JMJD1C, JPH3, JPH4, JPT2, JTB, KAT6A, KAT6B, KCNB1, KCNJ9, KCNN3, KDELR1, KDELR2, KDM3B, KIAA0232, KIDINS220, KIF1B, KIF21B, KIF2A, KIF3A, KIF3C, KIF5B, KIFBP, KLF12, KLF13, KLHL32, KMT2A, KMT5B, KPNA2, KTN1, LAMB1, LAMTOR4, LAMTOR5, LAPTM4A, LDHA, LGALS1, LGALS3, LMAN2, LOX, LRP1B, LRRC4, LRRC4C, LRRC59, LSM4, LTAP1, LUM, LUZP2, LYPLA1, LYZ, MACROH2A1, MADD, MAGT1, MAN2B1, MANF, MAP4K4, MAPK10, MAPK8, MAPK8IP3, MAPT, MARCHF6, MARCHF8, MARF1, MBOAT2, MCAM, MCM2, MCM5, MCM6, MCUB, MDH2, MDK, MDN1, MEA1, MECP2, MED13L, MET, MFSD6, MGAT1, MGAT4B, MGAT4C, MIB1, MICAL3, MICU1, MLLT6, MMP14, MOB1A, MORF4L1, MPDZ, MPRIP, MRC2, MRPL20, MRPL37, MRPS17, MSN, MSR1, MTA3, MTCH2, MXI1, MYBL2, MYCBP2, MYD88, MYDGF, MYL12A, MYL12B, MYO18A, MYO9A, MYT1L, NADK, NAGK, NALCN, NALF1, NAMPT, NAP1L2, NAP1L3, NAXE, NBEA, NBR1, NCAM1, NCAM2, NCOA2, NCSTN, NDUFA2, NDUFA3, NDUFB2, NDUFB4, NDUFS5, NECAP2, NECTIN2, NEU1, NF1, NIN, NIPBL, NKD1, NME1, NMNAT2, NNMT, NOLC1, NOP10, NPC2, NR1D2, NRAS, NRBP1, NRP1, NRXN1, NSD3, NUCB1, NUMA1, NUP62, NUTF2, OAT, OAZ1, OCIAD2, ODC1, OGA, OLA1, OLFML3, OPHN1, OSMR, OST4, OSTC, P4HB, PAFAH1B1, PAIP2B, PARD3B, PATZ1, PC, PCDH15, PCDH7, PCNA, PCOLCE, PDAP1, PDCD6, PDE2A, PDIA3, PDIA4, PDIA6, PDLIM1, PDLIM7, PDPN, PDZD8, PEAK1, PECAM1, PEF1, PFN1, PGAP6, PGK1, PGM1, PHACTR3, PHB1, PHC2, PHF2, PHF21A, PHF3, PHLPP1, PHYHIPL, PIGT, PIKFYVE, PIP4K2B, PKM, PLA2G2A, PLCB1, PLIN2, PLOD1, PLOD2, PLOD3, PLP2, PLS3, POGLUT3, POLE3, POLR2G, POLR2J, POLR2L, POMGNT1, POMP, POR, POU2F1, POU6F1, PPARA, PPIA, PPIB, PPM1A, PPM1G, PPM1L, PPP1CA, PPP1CB, PPP1R12B, PPP1R9A, PPP2R5A, PPP4C, PPT1, PRDX4, PRKCA, PRKCE, PRLHR, PRMT1, PSMA4, PSMA5, PSMA7, PSMB1, PSMB2, PSMB3, PSMB4, PSMB8, PSMC2, PSMC4, PSMD13, PSMD14, PSMD2, PSMD8, PSME2, PSME3, PSRC1, PTBP1, PTDSS1, PTMA, PTPN11, PTPN12, PTPRT, PURA, PYGL, RAB11FIP4, RAB18, RAB1A, RAB30, RAB34, RABEP1, RABGAP1, RABGAP1L, RAC1, RACGAP1, RALY, RAN, RAPGEF2, RAPGEF4, RASGRF1, RB1CC1, RBBP4, RBBP6, RBM17, RBM3, RBP1, RBSN, RC3H2, RCN1, REPS2, RER1, RFC2, RFTN2, RHEB, RHOA, RHOC, RIC8A, RICTOR, RIMS2, RNF114, RNF145, RNF150, RNF167, RNF181, ROMO1, RPA2, RPL41, RPN1, RPN2, RPRD2, RRM1, RRM2, RSF1, RTP5, RUFY3, RUSC2, RYR1, S100A11, S100A9, SAE1, SAMD8, SATB1, SBF1, SCD, SCPEP1, SCRT1, SDCBP, SDF4, SDHB, SEC11A, SEC13, SEC61A1, SECISBP2L, SELENOF, SELENOH, SELL, SEM1, SEPTIN8, SERBP1, SERF2, SERINC1, SERINC5, SERPINA1, SERPINB6, SERPINH1, SF3A3, SFRP2, SH3BGRL3, SH3GL2, SH3GLB1, SHANK2, SHC1, SHISA5, SHISA7, SHISAL1, SIK3, SLC12A6, SLC16A3, SLC1A4, SLC23A2, SLC25A39, SLC25A48, SLC29A1, SLC35A4, SLC35B2, SLC39A1, SLC75A1, SLC7A14, SLC9A6, SLCO1A2, SLITRK5, SLTM, SMAD9, SMARCC2, SMG1, SMIM3, SMS, SMYD2, SNAP91, SNRPB, SNRPC, SNRPD2, SNRPG, SNX17, SNX3, SOCS2, SOCS7, SOS2, SPAG9, SPATS2L, SPCS1, SPCS3, SPEN, SPG21, SPHKAP, SPPL2A, SPTAN1, SPTBN2, SRGAP3, SRM, SRPRA, SRPRB, SRRM2, SRSF10, SRSF2, SRSF3, SRSF7, SRSF9, SSBP1, SSBP4, SSR2, SSR3, SSR4, SSU72, ST8SIA3, STARD3NL, STEAP3, STK17A, STMP1, STOML2, STOX1, STOX2, STT3A, SUMO2, SUMO3, SURF4, SVOP, SZRD1, TACC3, TAGLN2, TAOK1, TAOK3, TAPT1, TASOR2, TBC1D1, TBC1D14, TBC1D5, TBCA, TCEA1, TCTA, TCTN1, TEF, TEX261, TFG, TGFBI, TGIF1, THBS1, THRA, TIMM8B, TIMP1, TJP2, TM9SF3, TMA7, TMBIM6, TMCO1, TMED2, TMED3, TMED4, TMED5, TMED8, TMED9, TMEM106C, TMEM109, TMEM147, TMEM151B, TMEM158, TMEM170B, TMEM176B, TMEM205, TMEM230, TMEM258, TMEM50A, TMEM50B, TMEM59, TMEM9, TMOD2, TMSB10, TMSB4X, TNFRSF1A, TNIP1, TNKS2, TNR, TNRC6B, TNRC6C, TOM1L2, TOP2B, TPD52L2, TPGS2, TPI1, TPM3, TPM4, TRA2B, TRAK1, TRAM1, TRAPPC1, TRAPPC3, TRIM8, TRIP6, TRMT112, TSC1, TSHZ1, TSPO, TSPOAP1, TSPYL4, TTC3, TUB, TUBA1B, TUBA1C, TWF1, TXLNA, TXN, TXNDC12, TXNDC15, TYMS, UBE2A, UBE2C, UBE2D2, UBE2D3, UBE2E3, UBE2M, UBE2N, UBE2S, UBE2Z, UBE3C, UBL5, UBQLN2, UBR3, UBXN7, UGCG, UNC13A, UNC45A, UNC5A, UNC79, UNC80, UPP1, UQCR11, UQCRFS1, UQCRH, UQCRQ, UROD, USP34, USP47, USP54, VAMP5, VAMP8, VASP, VDAC1, VMP1, VPS13B, VPS13C, VPS13D, WAC, WASF3, WDFY3, WDR83OS, WTAP, XRN2, YBX1, YLPM1, YTHDC1, YTHDF2, YWHAQ, ZBTB4, ZBTB47, ZC3H13, ZCCHC14, ZCCHC24, ZDHHC17, ZEB2, ZFYVE16, ZHX2, ZKSCAN1, ZMIZ1, ZMYND11, ZNF207, ZNF25, ZNF275, ZNF292, ZNF609, ZNF638, ZNF711, ZNF827, ZNHIT1, ZZEF1

Column: mmc2.xlsx-Brain-Small
Genes (982): ABAT, ABCA3, ABI2, ABLIM1, ACAA2, ACBD5, ACTG1, ADAM15, ADAM22, ADGRB3, ADGRL1, ADGRL3, ADH5, ADIPOR1, ADM, AFAP1, AGTRAP, AJAP1, AK2, AKAP11, AKAP6, AKAP9, AKR1A1, AKR1B1, AKT3, ALDH5A1, ALDH6A1, AMER2, AMOTL2, ANAPC11, ANGPTL4, ANKRD12, ANXA2, AP1S1, AP2S1, APBA2, APC2, APH1A, APOC1, APOL4, ARAP3, ARF4, ARF5, ARFGEF3, ARHGAP21, ARHGAP31, ARHGAP32, ARHGAP35, ARHGAP5, ARHGEF9, ARID1B, ARPC1A, ARPC2, ARPC3, ARPC4, ARPC5, ARPP21, ARRDC3, ASB1, ASH1L, ASIC1, ATF5, ATM, ATOH8, ATP1B3, ATP5F1E, ATP5IF1, ATP5MC1, ATP5MC3, ATP5MF, ATP5MG, ATP5PB, ATP5PD, ATP5PF, ATP5PO, ATP6V0B, ATP6V0E1, ATP6V1F, ATP8A1, ATP9A, ATRAID, AUP1, AURKAIP1, B2M, BAZ2A, BAZ2B, BCAN, BCAP31, BCL7A, BCL7B, BCR, BGN, BIRC5, BIRC6, BLTP1, BMP2, BMPR2, BOD1L1, BPTF, BRD10, BRD3, BRI3, BRK1, BRPF3, BST2, BUD23, BUD31, BZW1, C19orf53, C1QBP, C1orf122, CA12, CA3, CACNA1A, CADM2, CADM4, CALD1, CALN1, CALR, CALU, CAMSAP1, CAMSAP2, CANT1, CAPG, CAPNS1, CAPZA1, CAPZA2, CASKIN1, CASP3, CAST, CBX6, CCDC88A, CCNB1, CCSER2, CD151, CD248, CD276, CD63, CD9, CDC42, CDC42BPB, CDC50A, CDH20, CDK19, CDS2, CELF2, CEP350, CEP68, CERS2, CETN2, CHCHD2, CHD2, CHD3, CHD6, CHD7, CHD8, CHI3L1, CHI3L2, CHMP2A, CHRNA4, CIAO2B, CILK1, CIMAP3, CIPC, CIRBP, CLCN6, CLEC16A, CLIC1, CLIP2, CLIP3, CLPP, CLPTM1L, CLU, CNN3, COL1A2, COL5A2, COL6A1, COL6A2, COLGALT1, COMMD6, COMMD7, COPB1, COPE, COPRS, COPS6, COPS9, COPZ1, COX5B, COX6A1, COX6B1, COX7A2, COX7B, COX8A, COXFA4, COXFA4L2, CP, CPSF4, CREBBP, CROT, CRTAC1, CRTC1, CRY2, CSMD3, CSTB, CTIF, CTSB, CTSL, CTTNBP2, CXCL8, CXCR4, CYB5R1, CYBC1, CYSTM1, CYTH1, DAP, DAP3, DBI, DDOST, DDX42, DDX6, DENND11, DENND5B, DEPP1, DGCR2, DHTKD1, DICER1, DIP2B, DIP2C, DISP3, DLGAP1, DMXL2, DNAJB1, DNAJB6, DNAJC5, DNAJC8, DNM3, DOCK10, DOP1A, DPY19L1, DPYD, DSCAML1, DST, DTYMK, DUSP26, DYNC1H1, DYNC1LI2, DYNLL1, DYNLT1, ECI2, EHMT2, EIF3A, EIF3I, EIF3K, EIF4A3, EIF5A, ELOB, EMC7, EMP3, ENO1, EP300, EPN2, ERBB4, ERGIC3, EVI5L, EXT2, EZH1, F3, FABP5, FAM110B, FAM13C, FAM162A, FAM168A, FAM168B, FAM171A1, FAM199X, FAM222A, FASN, FAXDC2, FBXW4, FCHSD2, FEM1B, FKBP1A, FKBP9, FLNC, FLRT1, FMNL2, FMOD, FN1, FNDC4, FOXN3, FOXO3, FOXO4, FRY, FSTL1, FTH1, FTL, FUCA2, FUT9, G6PC3, GAB2, GABBR1, GALNT13, GAPDH, GAREM2, GBE1, GBF1, GDAP1, GET3, GFRA1, GIGYF2, GLB1, GLRX, GNB2, GNG5, GNL1, GNPDA1, GOLGB1, GPATCH2L, GPATCH8, GPNMB, GPR158, GPSM1, GRAMD1B, GRIA2, GRIA3, GRIA4, GRIK4, GSDMD, GSK3B, GSTK1, GSTO1, GSTP1, GTF3A, GTPBP1, GUK1, GUSB, GYS1, H2AC6, H2AX, H2AZ1, H2BC21, H3-3A, HAX1, HBB, HDAC4, HDAC5, HDGFL3, HECTD1, HECTD4, HERC1, HERC2, HEXB, HILPDA, HINT1, HIP1R, HIPK2, HIVEP2, HLA-A, HLF, HM13, HMGB2, HMGN2, HMOX1, HNRNPH3, HNRNPUL2, HOOK3, HPSE2, HSD17B10, HSPA5, HSPB1, HSPE1, HTATSF1, HUWE1, HYAL2, IFI35, IFI44, IFI6, IFITM10, IFITM2, IFITM3, IFNGR2, IFT22, IGF1R, IGFBP2, IGFBP4, IGFBP7, IGFN1, IGIP, ISG15, ITGA5, ITPK1, JCAD, JMJD1C, JTB, KAT6A, KAT6B, KCNB1, KCNJ10, KDELR1, KDELR2, KDM4B, KIAA0040, KIAA0232, KIAA1671, KIAA1755, KIDINS220, KIF1B, KIF1C, KIF21B, KIF2A, KIF3A, KLF12, KLF13, KMT2A, KMT2C, KMT2D, KMT2E, KMT5B, KPNA2, KSR1, LAMTOR1, LAMTOR4, LAMTOR5, LAPTM4A, LDHA, LDLRAD4, LGALS1, LIMCH1, LINGO1, LITAF, LMAN2, LMTK3, LOX, LRIG1, LRP1B, LRP4, LRRC4, LRRC55, LRRC59, LRRTM2, LSM4, LTAP1, LTF, LYPLA1, MADD, MANF, MAOB, MAP1A, MAP4K4, MAP4K5, MAPK8IP3, MAPT, MARCHF6, MARCHF8, MARF1, MBOAT2, MCM2, MCM6, MCUB, MDN1, MEA1, MECP2, MED13L, MEGF11, MEST, METTL1, MFAP4, MGAT1, MGAT4B, MGST1, MIB1, MICAL3, MICOS13, MLLT6, MMP14, MN1, MPDU1, MPDZ, MPRIP, MRPL20, MRPL37, MRPS7, MSL1, MSN, MT2A, MTCL2, MTSS2, MVB12B, MXRA8, MYBL2, MYCBP2, MYD88, MYDGF, MYEF2, MYL12A, MYL12B, MYL6, MYL9, MYO10, MYO16, MYO18A, MYO5A, MYO6, MYO9A, NAA38, NALCN, NAMPT, NAP1L3, NAXE, NBEA, NBR1, NCAM1, NCOA1, NCOA2, NCOA6, NCOR1, NCOR2, NDRG2, NDRG3, NDUFA1, NDUFA13, NDUFA2, NDUFA3, NDUFB11, NDUFB2, NDUFB4, NDUFB7, NDUFS5, NECAP2, NENF, NET1, NEU1, NF1, NIN, NIPBL, NIPSNAP2, NKD1, NLGN2, NME1, NNMT, NOP10, NPC2, NR1D2, NRXN1, NRXN2, NSD3, NTNG2, NTRK3, NUCLEOLIN, NUMA1, NUSAP1, NUTF2, OAS3, OAZ1, OCIAD2, OGA, OPHN1, OST4, OSTC, P4HA1, P4HB, PAFAH1B1, PAIP2B, PARK7, PATZ1, PCDH7, PCM1, PCNA, PCOLCE, PDIA4, PDIA6, PDLIM1, PDLIM4, PDZD4, PDZD8, PEAK1, PEF1, PFDN5, PFKM, PFN1, PGAM1, PGK1, PGM1, PHACTR3, PHB1, PHF2, PHF3, PHLDB1, PHLPP1, PHPT1, PID1, PIGT, PIK3R1, PIKFYVE, PIP4K2B, PKP4, PLAAT4, PLCB1, PLEKHG3, PLIN2, PLOD1, PLP2, PLSCR1, PLXNB3, PNISR, PNN, POLE3, POLR2G, POLR2J, POLR2L, POMGNT1, POMP, POR, POU2F1, POU3F3, POU6F1, PPIA, PPM1L, PPP1CA, PPP1R12B, PPP1R9A, PPP1R9B, PPP4C, PPT1, PRDX1, PRDX3, PRDX4, PRKCA, PRKCE, PRLHR, PRMT1, PSIP1, PSMA5, PSMA7, PSMB1, PSMB2, PSMB3, PSMB4, PSMB6, PSMB8, PSMB9, PSMC2, PSMD13, PSMD14, PSMD2, PSMD8, PSPH, PSRC1, PTCH1, PTMA, PTPN11, PUM2, PURA, PWWP3A, RAB30, RAB3GAP1, RAB3IP, RAB5B, RABAC1, RABEP1, RABGAP1, RABGAP1L, RAN, RANBP2, RAP1B, RAPGEF2, RAPGEF4, RB1CC1, RBBP6, RBM17, RBM25, RBM3, RBSN, RBX1, RC3H2, RCAN1, RCN1, RER1, REV3L, RFC2, RFX7, RGS12, RGS2, RHEB, RHOC, RICTOR, RMND5A, RNF150, RNF181, RNF20, ROMO1, RPA2, RPL21, RPL23A, RPL27, RPL28, RPL35, RPL39, RPL41, RPL9, RPN1, RPN2, RPS10, RPS14, RPS15, RPS27A, RPS3A, RPS5, RPS7, RRM2, RSF1, RTKN, RUFY3, RUSC2, RYR1, S100A10, S100A11, S100A13, S100A16, S100A9, S1PR3, SAFB, SAFB2, SAMD8, SASH1, SAT1, SATB1, SBF1, SBF2, SCD, SCG3, SDF4, SDHA, SDHB, SEC11C, SEC61A1, SEC61G, SECISBP2L, SELENOF, SELENOH, SELENOT, SEM1, SENP6, SERF2, SERPINA1, SERPINH1, SETD2, SETX, SF3B5, SH3BGRL3, SHC1, SHD, SIK3, SLC11A1, SLC12A6, SLC16A3, SLC22A17, SLC25A23, SLC25A39, SLC2A1, SLC35A4, SLC39A1, SLC6A1, SLC7A1, SLC8A3, SLITRK5, SLTM, SMAD3, SMARCA2, SMARCC2, SMC3, SMG1, SMIM3, SMOC1, SMS, SMYD2, SNRPB, SNRPC, SNRPD2, SNRPG, SNX17, SNX22, SNX3, SNX30, SOCS3, SOCS7, SOD2, SOS2, SOX6, SOX8, SPAG9, SPEN, SPHKAP, SPIRE1, SPP1, SPTAN1, SPTBN1, SPTBN2, SREBF2, SRGN, SRP9, SRPRB, SRSF7, SSBP1, SSR2, SSR3, SSR4, STARD3NL, STEAP3, STK40, STMP1, STOX2, SUMF2, SUMO2, SUMO3, SURF4, SYNGAP1, SYNGR2, SZRD1, TAFA5, TAGLN, TAGLN2, TANC2, TAOK1, TAOK2, TAOK3, TAP1, TASOR2, TBC1D14, TBCA, TBKBP1, TCEAL2, TCF12, TCTA, TCTN1, TEX261, TGFB2, TGFBI, TGIF1, THBS1, THEMIS2, THRA, TIMM8B, TIMP1, TM7SF3, TMA7, TMBIM1, TMCO1, TMED2, TMED3, TMED8, TMED9, TMEM106C, TMEM147, TMEM165, TMEM170B, TMEM178B, TMEM205, TMEM230, TMEM258, TMEM50A, TMEM50B, TMEM54, TMEM59, TMEM9, TMOD2, TMSB10, TMSB4X, TMX2, TNFRSF1A, TNIP1, TNK2, TNR, TNRC6B, TNRC6C, TNS2, TOM1L2, TOMM7, TP53BP1, TPI1, TPM3, TPM4, TPST1, TPT1, TPX2, TRAK1, TRAM1, TRAPPC1, TRAPPC3, TRIM8, TRIP6, TRMT112, TSC1, TSC2, TSHZ1, TSPAN31, TSPOAP1, TTC3, TUB, TUBA1A, TUBA1C, TUBGCP6, TWF1, TXN, TXNDC12, TXNDC15, TYMS, UBA52, UBE2A, UBE2C, UBE2D2, UBE2D3, UBE2L6, UBE2S, UBL5, UBR3, UBR4, UBR5, UBTF, UBXN7, UFC1, UNC13A, UNC79, UNC80, UPP1, UQCR10, UQCR11, UQCRFS1, UQCRH, UQCRQ, UROD, USP20, USP34, USP47, USP7, VAMP5, VAMP8, VARS2, VASP, VEGFA, VMP1, VPS13C, VPS13D, VPS51, WAC, WASF3, WDFY3, WDR83OS, WEE1, WNK1, WNT7B, WTAP, YLPM1, YTHDC1, YTHDF2, YWHAQ, ZBTB18, ZBTB4, ZBTB47, ZC3H13, ZCCHC14, ZCCHC17, ZCCHC24, ZDHHC17, ZDHHC22, ZEB1, ZEB2, ZFYVE16, ZKSCAN1, ZMAT1, ZMIZ1, ZMYND11, ZNF292, ZNF609, ZNF638, ZNF704, ZNF711, ZNF827, ZNF84, ZNF853, ZNHIT1, ZSWIM8

Column: mmc2.xlsx-Brain-Duplicated
Genes (982): ABCA3, ABI2, ABLIM1, ACAA2, ACBD5, ACTG1, ADAM15, ADAM22, ADD1, ADGRB3, ADGRL1, ADGRL3, ADH5, ADIPOR1, ADM, AGTRAP, AJAP1, AK2, AKAP1, AKAP11, AKAP6, AKAP9, AKR1B1, AKT3, ALDH5A1, ALDH6A1, AMER2, AMOTL2, ANAPC11, ANGPTL4, ANKRD12, ANXA2, AP1S1, AP2S1, APBA2, APC2, APH1A, APOC1, APOL4, ARF1, ARF4, ARF5, ARHGAP21, ARHGAP31, ARHGAP32, ARHGAP35, ARHGAP5, ARHGEF12, ARHGEF9, ARID1B, ARMCX3, ARPC1A, ARPC2, ARPC3, ARPC4, ARPC5, ARPP21, ARRDC3, ASB1, ASH1L, ASIC1, ATF5, ATM, ATOH8, ATOSA, ATP1B3, ATP5F1E, ATP5IF1, ATP5MC1, ATP5MC3, ATP5MF, ATP5MG, ATP5PB, ATP5PD, ATP5PF, ATP5PO, ATP6V0B, ATP6V0E1, ATP6V1F, ATP8A1, ATP9A, ATRAID, ATXN1, AUP1, AURKAIP1, BAZ2A, BAZ2B, BCAN, BCAP31, BCL7A, BCL7B, BCLAF1, BCR, BGN, BIRC5, BIRC6, BLTP1, BMP2, BMPR2, BOD1L1, BPTF, BRD10, BRD3, BRI3, BRK1, BRPF3, BST2, BTAF1, BTRC, BUD23, BUD31, BZW1, C19orf53, C1QBP, C6orf89, CA12, CA3, CACNA1A, CADM2, CADM4, CALD1, CALR, CALU, CAMSAP1, CAMSAP2, CANT1, CAPG, CAPN1, CAPNS1, CAPZA1, CAPZA2, CASKIN1, CASP3, CAST, CCDC88A, CCNB1, CCNY, CCSER2, CD151, CD63, CD9, CDC42, CDC42BPB, CDC50A, CDCA7L, CDH20, CDK19, CDS2, CELF2, CEP350, CEP68, CERS2, CETN2, CFL1, CHCHD2, CHD2, CHD3, CHD6, CHD7, CHD8, CHD9, CHI3L1, CHI3L2, CHMP2A, CIAO2B, CILK1, CIMAP3, CIPC, CIRBP, CLCN6, CLEC16A, CLIC1, CLIP2, CLIP3, CLN8, CLPP, CLPTM1L, CLU, CNN3, COL5A2, COL6A1, COLGALT1, COMMD6, COMMD7, COPB1, COPE, COPRS, COPS6, COPS9, COPZ1, COX5B, COX6A1, COX6B1, COX7B, COX8A, COXFA4, COXFA4L2, CP, CPSF4, CREBBP, CROT, CRTAC1, CRY2, CSMD3, CSTB, CTIF, CTSB, CTSL, CTTNBP2, CXCL8, CXCR4, CYB5R1, CYBC1, CYSTM1, CYTH1, DAP, DAP3, DBI, DCTN2, DDOST, DDX42, DDX6, DENND11, DENND5B, DEPP1, DGCR2, DHTKD1, DICER1, DIP2B, DIP2C, DISP3, DMXL2, DNAJB1, DNAJB6, DNAJC5, DNAJC8, DNM3, DOCK10, DOP1A, DPP8, DPY19L1, DPYD, DROSHA, DSCAML1, DST, DTYMK, DUSP26, DYNC1H1, DYNC1LI2, DYNLL1, DYNLL2, DYNLT1, ECI2, EHMT2, EIF3A, EIF3I, EIF3K, EIF4A3, EIF5A, ELOB, EMC7, EMP3, ENO1, EP300, EP400, EPN2, ERBB4, ERGIC3, ETNK2, EVI5L, EXT2, EZH1, F3, FABP5, FAM110B, FAM120B, FAM13C, FAM162A, FAM168A, FAM168B, FAM171A1, FAM199X, FANCI, FASN, FASTKD4, FAXDC2, FBRSL1, FBXW4, FCHSD2, FEM1B, FKBP1A, FKBP9, FLRT1, FMNL2, FMOD, FN1, FNDC4, FOXN3, FOXO3, FOXO4, FRY, FRYL, FSTL1, FTH1, FTL, FUBP3, FUCA2, G6PC3, GAB2, GALNT13, GAPDH, GAREM2, GBE1, GBF1, GDAP1, GET3, GFRA1, GIGYF2, GLB1, GLRX, GLYR1, GNB2, GNL1, GNPDA1, GOLGA4, GOLGB1, GPATCH2L, GPATCH8, GPNMB, GPR158, GPSM1, GRIA2, GRIA3, GRIA4, GRIK4, GSDMD, GSK3B, GSTK1, GSTO1, GSTP1, GTF3A, GTPBP1, GUK1, GUSB, GYS1, H2AC6, H2AX, H2AZ1, H2BC21, H3-3A, HAX1, HDAC4, HDAC5, HDGFL3, HECTD1, HECTD4, HERC1, HERC2, HEXB, HILPDA, HINT1, HINT3, HIP1R, HIPK2, HLA-A, HLF, HM13, HMGB2, HMGN2, HMOX1, HNRNPH3, HNRNPUL2, HOOK3, HPSE2, HSD17B10, HSPA5, HSPB1, HSPE1, HTATSF1, HUWE1, HYAL2, IFI35, IFI44, IFITM10, IFITM2, IFNGR2, IFT22, IGF1R, IGFBP2, IGFBP7, IGFN1, IGIP, ITGA5, ITPK1, JCAD, JMJD1C, JTB, KAT6A, KAT6B, KCNB1, KDELR1, KDELR2, KDM4B, KIAA0232, KIDINS220, KIF1B, KIF1C, KIF21B, KIF2A, KIFBP, KLF12, KLF13, KLHL42, KMT2A, KMT2C, KMT2D, KMT2E, KMT5B, KPNA2, KSR1, KTN1, LAMTOR1, LAMTOR4, LAMTOR5, LAPTM4A, LDB1, LDHA, LDLRAD4, LGALS1, LIMCH1, LMAN2, LMTK3, LOX, LRP1B, LRP4, LRRC4, LRRC55, LRRC59, LRRTM3, LSM4, LTAP1, LTF, LYPLA1, MACROH2A1, MADD, MANF, MAP4K4, MAP4K5, MAPT, MARCHF6, MARCHF8, MARF1, MBOAT2, MCM2, MCM6, MCUB, MDN1, MEA1, MECP2, MED13L, MEGF11, MEST, METTL1, MFAP4, MGAT1, MGAT4B, MIA3, MIB1, MICAL3, MICOS13, MLLT6, MMP14, MN1, MPDU1, MPDZ, MPRIP, MRPL20, MRPL37, MRPS7, MSL1, MTCL2, MTSS2, MVB12B, MXRA8, MYBL2, MYCBP2, MYD88, MYDGF, MYEF2, MYL12A, MYL12B, MYL6, MYL9, MYO10, MYO16, MYO18A, MYO5A, MYO6, MYO9A, NAA38, NALCN, NAMPT, NAP1L3, NAXE, NBR1, NCAM1, NCOA1, NCOA2, NCOA6, NCOR1, NCOR2, NDRG3, NDUFA1, NDUFA13, NDUFA2, NDUFA3, NDUFB11, NDUFB4, NDUFB7, NDUFS1, NDUFS5, NDUFS8, NECAP2, NENF, NET1, NEU1, NF1, NFAT5, NIN, NIPBL, NKD1, NLGN2, NME1, NNMT, NOP10, NR1D2, NR2C2, NRBP1, NRXN2, NSD3, NTNG2, NTRK3, NUCLEOLIN, NUMA1, NUSAP1, NUTF2, OAS3, OAZ1, OCIAD2, OGA, OPHN1, OST4, OSTC, P4HA1, P4HB, PAFAH1B1, PAIP2B, PARD3B, PARK7, PATZ1, PCDH7, PCM1, PCNA, PCNX1, PCOLCE, PDCD6, PDIA4, PDIA6, PDLIM1, PDLIM4, PDZD8, PEAK1, PEF1, PFDN5, PFKM, PFN1, PGAM1, PGK1, PGM1, PHACTR3, PHB1, PHF10, PHF2, PHF3, PHLDB1, PHLPP1, PHPT1, PIGT, PIKFYVE, PIP4K2B, PKP4, PLCB1, PLEKHG3, PLIN2, PLOD1, PLP2, PLSCR1, PLXNB3, PNISR, PNN, POLE3, POLR2G, POLR2J, POLR2L, POMGNT1, POMP, POR, POU2F1, POU6F1, PPARA, PPIA, PPIL1, PPM1L, PPP1CA, PPP1R12B, PPP1R9A, PPP1R9B, PPP4C, PPP6R2, PPT1, PRC1, PRDX1, PRDX3, PRDX4, PRKCA, PRKCE, PRLHR, PSIP1, PSMA5, PSMA7, PSMB1, PSMB2, PSMB3, PSMB4, PSMB6, PSMB8, PSMB9, PSMC2, PSMD13, PSMD14, PSMD2, PSMD8, PSPH, PSRC1, PTCH1, PTDSS1, PTK2, PTMA, PTPN11, PUM2, PURA, PWWP3A, RAB1A, RAB30, RAB3GAP1, RAB3IP, RAB5B, RABAC1, RABEP1, RABGAP1, RABGAP1L, RAC1, RAN, RANBP2, RAP1B, RAPGEF2, RB1CC1, RBBP6, RBM17, RBM25, RBM3, RBSN, RBX1, RC3H2, RCAN1, RCN1, RER1, RFC2, RFX7, RGS12, RGS2, RHEB, RHOC, RICTOR, RLIM, RMND5A, RNF150, RNF181, RNF20, ROMO1, RPA2, RPL21, RPL23A, RPL28, RPL35, RPL39, RPL41, RPL9, RPN1, RPN2, RPRD2, RPS10, RPS14, RPS15, RPS27A, RPS3A, RPS5, RPS7, RRM2, RSF1, RTF1, RTKN, RUFY3, RYR1, S100A10, S100A11, S100A13, S100A16, S1PR3, SAFB, SAFB2, SAMD8, SAT1, SATB1, SBF1, SBF2, SCD, SCG3, SDF4, SDHA, SDHB, SEC11C, SEC61A1, SEC61G, SECISBP2L, SELENOF, SELENOH, SELENOT, SEM1, SENP6, SEPTIN8, SERF2, SERINC1, SERPINA1, SERPINH1, SETD2, SETX, SF3A3, SF3B5, SH3BGRL3, SHC1, SHD, SIK3, SKP1, SLC11A1, SLC12A6, SLC16A3, SLC22A17, SLC25A23, SLC25A36, SLC25A39, SLC2A1, SLC35A4, SLC39A1, SLC8A3, SLITRK5, SLTM, SMAD3, SMARCA2, SMARCC2, SMC3, SMCHD1, SMG1, SMIM3, SMS, SMYD2, SNRPB, SNRPC, SNRPD2, SNRPE, SNRPG, SNX17, SNX3, SNX30, SOCS3, SOCS7, SOD2, SOS1, SOS2, SOX6, SOX8, SPAG9, SPEN, SPHKAP, SPIRE1, SPP1, SPTAN1, SPTBN1, SREBF2, SRP9, SRPRB, SRSF7, SSBP1, SSR2, SSR3, SSR4, STARD3NL, STAT5B, STEAP3, STMP1, STOX2, SUMO2, SUMO3, SURF4, SYNGAP1, SZRD1, TAFA5, TAGLN, TAGLN2, TANC2, TAOK1, TAOK2, TAOK3, TAP1, TASOR2, TBC1D14, TBCA, TBKBP1, TCEAL2, TCERG1, TCF12, TCTA, TCTN1, TEX261, TGFBI, TGIF1, THBS1, TIMM8B, TIMP1, TJP1, TM7SF3, TMA7, TMBIM1, TMCO1, TMED2, TMED3, TMED8, TMED9, TMEM106C, TMEM147, TMEM165, TMEM170B, TMEM178B, TMEM205, TMEM230, TMEM258, TMEM50A, TMEM50B, TMEM54, TMEM59, TMEM9, TMOD2, TMSB10, TMSB4X, TMX2, TNFRSF1A, TNIP1, TNK2, TNKS2, TNR, TNRC6B, TNRC6C, TNS2, TOM1L2, TOMM7, TP53BP1, TPI1, TPM3, TPM4, TPST1, TPT1, TRAK1, TRAM1, TRAPPC1, TRAPPC3, TRIM8, TRIP6, TRMT112, TSC1, TSC2, TSHZ1, TSPAN31, TSPOAP1, TTC3, TUB, TUBA1A, TUBA1C, TUBGCP6, TWF1, TXN, TXNDC12, TXNDC15, TYMS, UBA52, UBE2A, UBE2C, UBE2D2, UBE2D3, UBE2L6, UBE2S, UBE2Z, UBL5, UBQLN2, UBR3, UBR4, UBR5, UBTF, UBXN7, UFC1, UNC79, UNC80, UPP1, UQCR10, UQCR11, UQCRFS1, UQCRH, UQCRQ, UROD, USP20, USP34, USP47, USP7, VAMP5, VARS2, VASP, VEGFA, VMP1, VPS13B, VPS13C, VPS13D, VPS51, WAC, WASF3, WDFY3, WDR83OS, WEE1, WNK1, WNT7B, WTAP, YLPM1, YTHDC1, YTHDF2, YWHAQ, ZBTB18, ZBTB4, ZBTB47, ZC3H13, ZCCHC14, ZCCHC17, ZCCHC24, ZDHHC17, ZDHHC22, ZEB1, ZEB2, ZFP91, ZFYVE16, ZKSCAN1, ZKSCAN8, ZMAT1, ZMIZ1, ZMYND11, ZNF24, ZNF292, ZNF609, ZNF638, ZNF704, ZNF711, ZNF827, ZNF84, ZNF853, ZNHIT1, ZSWIM8
